Paper: PMC9201371
Gene lists read by software from the paper's tables and supplementary files (Rummagene). Names were converted to human gene symbols, whatever the organism studied; row order is not kept.

Column: CPR-55-e13249-s011.xlsx-Sheet1-Source
Caption: Multilayer signalling network revealed that CAFs showed more ligands than malignant epithelial cells (Table **S7**)  TABLE S7  Click here for additional data file
Genes (96): FBN1, ATF1, FLT1, CEBPD, ETV5, FGF7, VEGFA, HGF, ICAM1, FGF2, EFEMP2, JUND, CD44, EDIL3, PDGFRA, ITGB5, GLI1, NFIB, EDNRB, STAT3, COL3A1, NFKB2, PLAU, EDN2, TGFBR2, NOTCH3, SNAI1, HAS2, BMP7, ITGB3BP, COL6A3, JAG1, TGFB1, TBX2, FGF1, CALM1, ITGB6, INHBA, PDGFA, STAT4, RXRA, AQP1, LPL, COL4A1, KLF6, COL14A1, TCF7, NFAT5, LAMA4, SMARCA1, THBS2, KLF4, ITGA2, CAV1, TBX3, FGFR1, ENG, MET, TCF4, TWIST1, ITGA6, SMAD7, COL8A1, MYOCD, CXCL12, ZBTB16, PDGFRB, DCN, ITGA5, COL1A1, EPAS1, NANOG, PTTG1, PGF, COL6A2, CXCR4, SDC1, EDN1, PTGS2, COL1A2, SPP1, BAMBI, ATM, GATA3, FOXO1, LAMA2, MYLK, TGFB3, DLX5, TGFB2, SEMA5A, TSC22D3, BMP2, FHL2, EDNRA, FN1

Column: CPR-55-e13249-s011.xlsx-Sheet1-Target
Caption: Multilayer signalling network revealed that CAFs showed more ligands than malignant epithelial cells (Table **S7**)  TABLE S7  Click here for additional data file
Genes (168): CEBPD, CCL5, TAGLN, ID2, TNF, LEF1, CLU, TFPI2, TCF4, CDH3, MYLK, ATM, HMOX1, CD44, PRDM1, KRT19, SOX9, IL10, TERF1, BCL6, CLDN3, LAMA3, ITGB5, PMAIP1, NOTCH3, LGALS1, FOXO3, CCND1, NOTUM, H2AX, MMP14, GLI1, PLAUR, PDGFA, FLT1, IFNG, CD14, CASP8, EDN1, TCF7L2, CDKN1C, DOCK1, ITGB6, A2M, MBP, HSPA8, DLX5, TGFBR2, MMP2, SDC1, C3, ETV5, KLF6, CFTR, TOP2A, PTTG1, PIM1, TBX2, MYC, NTS, SMARCA1, IGFBP3, FGF1, SERPINE1, NFKB2, IRF1, SMAD7, FOXO1, IRS2, IL1B, FGFR1, EDNRA, WFDC2, BCL2, BAMBI, FTH1, FN1, MSC, HBEGF, CXCL1, RXRA, CDKN2A, CCL20, CXCR4, SOCS1, DUSP1, THBS1, VEGFA, TIMP1, LAMA1, F2R, VCAN, ITGA5, GATA3, ID3, PDGFRA, STAT4, TWIST1, LTB, ATF1, TCF7, MITF, TSC22D3, SLC2A1, TIMP2, CCL2, S100A9, ACTG2, CCNA1, JUN, PTGS2, MYOCD, JUND, CDK6, FHL2, SNAI2, SFRP1, MET, S100A4, GADD45G, SOX4, GDF15, AQP1, CDK1, PDGFB, NANOG, FGF2, AQP3, STAT3, NQO1, GADD45A, BHLHE41, TXNIP, DNM3, NFIB, SNAI1, F3, SOCS3, CDKN1A, ITGA6, JUNB, NFAT5, CCND2, IL2RG, MYB, CDKN1B, LDHA, ZBTB16, BIRC5, EPAS1, SOD1, NFKB1, EDNRB, TBX3, CCNB1, EGR2, ATF3, CAV1, ENG, GAPDH, KLF4, CFLAR, ANGPT2, ITGA2, PDGFRB, AR, CDH2, KLF2

Column: CPR-55-e13249-s005.xlsx-Sheet1-Supplementary_Table_3_The_top_30_differential_expression_genes_for_the_9_clusters
Caption: cells (DC) (46 cells, 0.1%, marked with GPR183 and PLD4) (Figures 1D–F, S2G, Table **S3**)  TABLE S3 Top 30 differential expression genes for the 9 clusters  Click here for additional data file
Genes (30): RSPH1, EPCAM, CFAP276, KRT19, IFI6, PERP, WFDC2, ASRGL1, IFI27, TFF3, TACSTD2, LCN2, CLDN3, SPMIP6, AGR3, KRT8, SPINT2, KRT18, ELF3, CIMIP1, CAPS, SLPI, CD24, TSPAN1, AGR2, SCGB2A1, CLU, TPPP3, CLDN4, MSX1

Column: CPR-55-e13249-s005.xlsx-Sheet1-Unnamed_1
Caption: cells (DC) (46 cells, 0.1%, marked with GPR183 and PLD4) (Figures 1D–F, S2G, Table **S3**)  TABLE S3 Top 30 differential expression genes for the 9 clusters  Click here for additional data file
Genes (27): BTG1, IL7R, CST7, TUBA4A, SAMSN1, CD3D, NKG7, DOK2, CD3E, GZMA, CD2, IL32, CXCR4, NCOR2, CLEC2D, DUSP4, BCL11B, FYB1, DUSP2, GZMK, PTPRC, SRGN, CYTIP, CCL5, CREM, IFNG, GZMB

Column: CPR-55-e13249-s005.xlsx-Sheet1-Unnamed_2
Caption: cells (DC) (46 cells, 0.1%, marked with GPR183 and PLD4) (Figures 1D–F, S2G, Table **S3**)  TABLE S3 Top 30 differential expression genes for the 9 clusters  Click here for additional data file
Genes (29): COL6A2, NR2F2, C1R, LUM, RAMP1, COL3A1, DCN, MMP11, SFRP1, CALD1, SPARC, MYL9, ACTA2, VCAN, TAGLN, SPARCL1, SFRP4, COL6A1, IGF1, THY1, IGFBP2, COL1A1, TPM2, PTGDS, PCOLCE, COL1A2, LGALS1, C11orf96, CFD

Column: CPR-55-e13249-s005.xlsx-Sheet1-Unnamed_3
Caption: cells (DC) (46 cells, 0.1%, marked with GPR183 and PLD4) (Figures 1D–F, S2G, Table **S3**)  TABLE S3 Top 30 differential expression genes for the 9 clusters  Click here for additional data file
Genes (30): APOE, HLA-DQB1, C1QB, TYROBP, CD14, C1QC, CD74, SPP1, HLA-DRB1, CTSD, LYZ, CD68, PSAP, CTSZ, HLA-DPA1, APOC1, IFI30, HLA-DRA, CCL3L1, FCER1G, MMP9, HLA-DQA1, AIF1, C1QA, HLA-DPB1, HLA-DRB5, CCL3, FTL, IL1B, MS4A6A

Column: CPR-55-e13249-s005.xlsx-Sheet1-Unnamed_4
Caption: cells (DC) (46 cells, 0.1%, marked with GPR183 and PLD4) (Figures 1D–F, S2G, Table **S3**)  TABLE S3 Top 30 differential expression genes for the 9 clusters  Click here for additional data file
Genes (29): SRGN, KRT81, TYROBP, CD7, CEMIP2, XCL1, CLIC3, XCL2, CTSW, KRT86, GZMB, GNLY, HOPX, KLRD1, SLA, CST7, CCL5, ZNF331, NKG7, FAM177A1, IL2RB, AREG, CRTAM, METRNL, FOSL2, REL, KLRB1, HCST, KLRC1

Column: CPR-55-e13249-s005.xlsx-Sheet1-Unnamed_5
Caption: cells (DC) (46 cells, 0.1%, marked with GPR183 and PLD4) (Figures 1D–F, S2G, Table **S3**)  TABLE S3 Top 30 differential expression genes for the 9 clusters  Click here for additional data file
Genes (30): TIMP3, RNASE1, PECAM1, PLVAP, AQP1, GNG11, TM4SF1, EGFL7, CLDN5, HSPG2, CD34, ANGPT2, ENG, CALCRL, SELE, CCL14, HYAL2, ACKR1, SPARCL1, A2M, COL4A1, COL4A2, CD93, RAMP2, VWF, PCDH17, FLT1, ADGRL4, VWA1, INSR

Column: CPR-55-e13249-s005.xlsx-Sheet1-Unnamed_6
Caption: cells (DC) (46 cells, 0.1%, marked with GPR183 and PLD4) (Figures 1D–F, S2G, Table **S3**)  TABLE S3 Top 30 differential expression genes for the 9 clusters  Click here for additional data file
Genes (23): RALGPS2, MS4A1, POU2AF1, CD37, DERL3, BANK1, CD79B, HLA-DQB1, NCF1, LTB, FCRL5, PHACTR1, POU2F2, JCHAIN, HLA-DQA1, MEF2C, HLA-DPA1, CD40, MZB1, CD79A, DAPP1, HLA-DRB5, TNFRSF13C

Column: CPR-55-e13249-s005.xlsx-Sheet1-Unnamed_7
Caption: cells (DC) (46 cells, 0.1%, marked with GPR183 and PLD4) (Figures 1D–F, S2G, Table **S3**)  TABLE S3 Top 30 differential expression genes for the 9 clusters  Click here for additional data file
Genes (28): S100A9, S100A8, FGR, APOBEC3A, FPR1, AIF1, BCL2A1, EREG, RETN, SLC11A1, TYROBP, AQP9, NCF2, ITGAX, OLR1, COXFA4L3, PHACTR1, IL1B, PLEK, FCGR2A, FCN1, CD300E, LILRB2, IL1RN, LST1, FCER1G, CSF3R, TREM1

Column: CPR-55-e13249-s005.xlsx-Sheet1-Unnamed_8
Caption: cells (DC) (46 cells, 0.1%, marked with GPR183 and PLD4) (Figures 1D–F, S2G, Table **S3**)  TABLE S3 Top 30 differential expression genes for the 9 clusters  Click here for additional data file
Genes (24): RGS13, MPEG1, DNASE1L3, NIBAN3, SLC32A1, PLD4, SCT, LILRA4, RET, IL3RA, STAP1, TCL1A, NME8, SPIB, GLT1D1, SMPD3, DCX, PTCRA, P2RY6, PHEX, PLEKHD1, CLEC4C, SHD, PACSIN1

Column: CPR-55-e13249-s012.xlsx-Sheet1-Supplementary_Table_4_The_top_30_differential_expression_genes_for_the_6_epithelial_subclusters
Caption: expressed genes (DEGs) revealed that each class had unique transcriptomic characteristics (Figure 2E, Table **S4**)  TABLE S4 Top 30 differential expression genes for the 6 epithelial subclusters  Click here for additional data file
Genes (30): TUBA1A, TPPP3, CALM1, PLTP, RRAD, CD24, PERP, DYNLL1, SPMIP6, TXN, MS4A8, CD59, CYSTM1, CIB1, CIMAP3, CIMIP1, TSPAN1, CAPS, SNTN, IGFBP7, CIMAP1B, AGR3, ATP5IF1, TMEM190, MORN2, CFAP276, DYNLT1, HMGN3, TUBB4B, RSPH1

Column: CPR-55-e13249-s012.xlsx-Sheet1-Unnamed_1
Genes (30): HNRNPA2B1, ATF3, RPL27A, CCN1, PABPC1, RPS17, SOX4, PNN, RPS29, HPGD, DDX5, EEF2, COL18A1, RPL37A, HSPA5, SOX17, CXCL14, HSP90B1, HSPD1, HNRNPA1, HSP90AB1, ZFP36L1, JUN, SLC40A1, PIK3R1, RPS11, C2, RPS20, RPL23, ZFP36L2

Column: CPR-55-e13249-s012.xlsx-Sheet1-Unnamed_2
Genes (31): EIF1AX, C3, NUCKS1, HOXA10, MSX1, RBBP7, ATP1B1, FBLN1, KRT8, FTH1, CAMK2N1, KRT19, APLP2, S100A16, FABP5, S100A6, SAA1, TMSB4X, LCN2, S100A4, NT5E, H3-3A, S100A9, SLPI, ANP32E, CCND1, PIGR, PPA1, HLA-DMB, S100A13, TPM3

Column: CPR-55-e13249-s012.xlsx-Sheet1-Unnamed_3
Genes (26): ID1, TCIM, AHNAK, MT1G, C2CD4B, ID2, SCGB2A1, SCGB1D2, COL1A2, MT1F, TMEM101, MT1E, SLC26A2, TXNIP, SYNE2, GABRP, ID4, RASD1, CP, C4A, MT-ND4, PAPSS1, MT1X, MT-ND5, MT2A, SGK1

Column: CPR-55-e13249-s012.xlsx-Sheet1-Unnamed_4
Genes (26): ACTB, RPL10, HSPA8, HSPA1A, RPL11, SERF2, CD74, RPS15, RPL18, WFDC2, FTL, MIF, RPL8, GSTP1, UBC, HSPB1, IFI27, RPS13, HSPA6, DNAJB1, TMSB10, C5, RPL41, RPL32, IFITM3, RPL28

Column: CPR-55-e13249-s012.xlsx-Sheet1-Unnamed_5
Genes (31): APOL6, CXCL8, WEE1, AHI1, B4GALT5, B3GALNT2, CSF1, CCNO, JAG1, CCN2, MUC16, TUT4, GBP1, PPP1R2, ECT2, LAMC2, ACTN1, PSIP1, XAF1, RNF144B, PPP1R15B, ANKRD36C, ARHGAP29, CCDC34, BIRC3, IFI44L, STAT1, STK17A, TNFAIP2, C6, HES6

Column: CPR-55-e13249-s016.xlsx-Sheet1-Source
Caption: multilayer network between malignant epithelial cells and T cells was constructed through scMLnet (Table **S5**)  TABLE S5  Click here for additional data file
Genes (68): STAT4, REL, NFATC2, IRF1, FOXO3, SEMA4D, NANOG, TBX21, SLPI, BATF, DLX5, ICAM2, TCF4, SDC1, EOMES, KLF4, JUNB, NFAT5, IGF2R, MYBL1, RUNX3, FAS, SELL, COL4A1, CEBPD, STAT5A, MET, ETS1, ICAM1, COL1A2, ITGB2, EZH2, AR, CD40LG, ITGA1, PTTG1, VCAM1, ITGAL, CD4, KLF2, CD48, CXCR4, CALM1, CCL5, PODXL, NFKBIA, ATF3, IL18, FOS, CEL, COL1A1, BCL6, VCAN, LAMA1, COL6A1, COL6A2, LYZ, MYB, FHL2, ZG16B, CREM, PPARG, FOXP3, NFKB2, PODXL2, IL2RG, GATA3, GZMB

Column: CPR-55-e13249-s016.xlsx-Sheet1-Target
Caption: multilayer network between malignant epithelial cells and T cells was constructed through scMLnet (Table **S5**)  TABLE S5  Click here for additional data file
Genes (160): LAMA1, ITGA1, MITF, FN1, TGFBR2, CEBPD, HSPD1, CXCL1, REST, CREM, CXCR4, LYZ, AR, JUN, FOLH1, POU2F1, AKR1C3, GAPDH, MMP2, KRT19, CDK1, NANOG, FHL2, IRF1, RUNX3, TCF4, TIMP1, HMOX1, HPGD, CASP8, CXCR3, FOXO3, IRF4, CIP2A, CDKN1A, MYC, EZH2, EBI3, KLF4, ZEB1, DLX5, TSC22D3, IRS2, IFI16, FOS, TCF7L2, STAT5A, CDKN1C, LTB, PIGR, LCK, COL1A1, CD2, BIRC5, TAGLN, IL1B, CD3G, CCR7, FASLG, FBXO32, DCN, DUSP4, NFKBIA, SPRY2, TNF, CD44, CLU, IL13, CDKN2A, REL, ITGAL, CDK6, IL2RA, ATF3, SELL, PLAU, CD82, CCL20, WAS, PRF1, IL23A, CD80, KLF2, CD40LG, ID3, BATF, CDKN1B, CCNB1, ICAM1, FAS, ADAMTS1, CDH3, BCL2, CD247, CCND1, FKBP4, TRAF1, SATB1, TNNC1, JUNB, GATA3, VCAM1, NFKB1, TXNIP, BCL6, CCL2, NFAT5, FOXP3, JAG1, TNC, CD8A, SRD5A3, ALDH1A1, CD4, MET, ETS1, SDC1, IGFBP3, ERBB3, IL2RG, IGF2R, TBX21, MMP9, DUSP6, VCAN, TIMP2, VEGFA, CASP3, EOMES, HES1, C3, ITGB2, CCL5, TRPS1, LAMA3, LGALS1, S100A4, NFATC2, SPP1, NR3C1, HSPA8, MYBL1, BTG2, GDF15, PLIN2, GADD45G, PTTG1, IL2RB, STAT4, NFKB2, NQO1, CCND2, RUNX1, IFNG, CD48, MYB, PPARG, DOCK1, SOD1, CFLAR

Column: CPR-55-e13249-s003.xlsx-Sheet1-Supplementary_Table_5_The_top_30_differential_expression_genes_for_the_4_CAF_subclusters
Caption: the expression of classic fibroblast markers such as ATCA2, COL1A1, COL3A1, and THY1 (Figure **S6**)  TABLE S6 Top 30 differential expression genes for the 4 CAF subclusters  Click here for additional data file
Genes (30): WNT5A, C1S, MMP2, TCF4, DIO2, COL12A1, MME, TSHZ2, LTBP2, LGALS9, BMP4, MMP14, GJA1, SCUBE2, MYO10, ISLR, COCH, MMP11, PLAU, PDPN, F3, PDGFRA, PTGDS, TMEM158, CXCL14, ETV1, TNFRSF6B, STAT1, SOX6, TGM2

Column: CPR-55-e13249-s003.xlsx-Sheet1-Unnamed_1
Genes (29): RPL7A, RPL10, RPS24, RPS27A, CAPS, RPL11, SFRP4, RPS3, RPL41, ACTG1, RPLP1, SFRP1, RPS4X, WFDC2, RPS15A, IGF1, RPL14, RPS3A, RPL6, SLPI, RPL8, RPS14, RPL13, MGP, EEF1A1, RPL32, RPS12, CLU, FTH1

Column: CPR-55-e13249-s003.xlsx-Sheet1-Unnamed_2
Genes (30): DBNDD2, HEYL, NRARP, ENPEP, LHFPL6, COXFA4L2, EPAS1, CSPG4, JAG1, OR51E1, TINAGL1, CRIP1, RGS5, HIGD1B, ESAM, COL18A1, FAM13C, ADAP2, NOTCH3, PDGFA, TPPP3, SLIT3, GJC1, MCAM, ABCC9, EBF1, GJA4, COBLL1, MEF2C, ADGRF5

Column: CPR-55-e13249-s003.xlsx-Sheet1-Unnamed_3
Genes (30): HCST, CD247, GIMAP7, CD96, TIGIT, CORO1A, CD2, BCL11B, CYTIP, CD3E, CD52, IL2RG, FYB1, CD3D, CTSW, CD3G, CD37, SPOCK2, SPN, RASGRP1, RAC2, DOK2, EVI2B, GZMH, GZMA, PTPRC, SH2D2A, PTPN22, CST7, CD7
